Paper: PMC9170690
Source: Rummagene, which extracts columns of genes from supplementary tables. Genes are given as human symbols even where the study used another organism, and not in the table's order.

Column: 41467_2022_30875_MOESM12_ESM.xlsx-Supp_Data_10-Unnamed_20
Caption: were in linkage disequilibrium (r2 > 0.1). We identified 3361 independent loci-lipid associations, involving 6**10**  Supplementary Dataset 10
Genes (28): PCSK9, NPC1L1, SCD, ATP10D, TRIB1, SLC16A9, LDLR, CPS1, ANGPTL3, SPTLC3, AGPAT1, LIPC, MBOAT7, ETFDH, SLC22A16, ABO, GALNT2, CDA, FADS1, ELOVL2, ACSL1, SGPP1, LPCAT3, SORT1, LIPG, THEM4, CETP, DGAT2

Column: 41467_2022_30875_MOESM13_ESM.xlsx-Supp_Data_11-Unnamed_9
Caption: Supplementary Dataset 11
Genes (9): PNLIPRP2, PPID, ECM1, ABO, APOE, AGER, LILRA6, ANGPTL3, LRIG3

Column: 41467_2022_30875_MOESM15_ESM.xlsx-Supp_Data_13-Unnamed_4
Caption: with a lipid or metabolite, resulting in 509 unreported genetically influenced lipotypes (Supplementary Data **13**)  Supplementary Dataset 13
Genes (132): PPP1R3B, BEST1, INCENP, CPS1, ABCA7, CYB5R3, CERS4, LDLR, SLCO5A1, VAPA, STAC2, CHLSN, FHAD1, NRBF2, ANKRD11, TMEM229B, MYH11, LPCAT4, OXR1, GATD3, DIABLO, VASH1, ACOT6, CETP, MYRF, PAQR5, PCSK9, UGT8, TUSC3, MOGAT2, TMEM86B, A4GALT, ASCC3, SLCO1C1, ISX, GALNT2, APOB, DHRS13, KLHL29, DOCK7, CLN5, TMEM45B, GAL3ST1, PNLIPRP1, SYT7, HLA-DQA1, MXD3, LATS2, PPID, FADS3, FTH1, ELOVL2, ABCG8, GCKR, IGF2R, ATP10D, FADS2, BUD13, CEACAM16, TRIB1, NIPAL1, CNN2, SPTLC3, GSDMA, WDR89, CDK19, CHD7, SLC22A16, TMEM268, HNF1A, AGPAT1, LIPG, DDO, THEM4, ALDH1A2, CYP39A1, APOE, MIB1, PSMD3, APOC4, PDE4D, SLCO1B1, SLC16A9, CDK12, HLA-DQB1, DAGLA, TM2D1, NPC1L1, GRAMD4, SUGP1, RAB3IL1, SLCO1B3, GLTPD2, ATP6V0D1, MBOAT7, PRLR, COPE, SLC39A8, ABO, MARCHF8, APOC1, ABCC1, SCD, SYCP2L, GMNC, ABHD12, EYS, BMERB1, ETFDH, PLEKHH1, TTC39B, CDA, NOMO1, NECTIN2, PGS1, CELSR2, PNPLA3, ADAM23, LIPC, BCL3, ESR2, SGPP1, PARN, TMEM258, ACSL1, ZPR1, PAQR9, SLC22A4, SLC22A5, PKD2L1, ITPK1, PDXDC1

Column: 41467_2022_30875_MOESM14_ESM.xlsx-Supp_Data_12-Unnamed_6
Caption: biologically plausible genes were identified in 573 of the 737 genomic regions (Supplementary Data 10-**12**)  Supplementary Dataset 12
Genes (107): HPGDS, ATP6V1G2, BDH1, GAD2, PNMT, NMNAT3, ATP6V1G1, ACSL1, GAL3ST1, SPR, AGMAT, PLPP3, SQLE, ATP6V1A, IDNK, ACP5, ATP6V0D1, PIK3C2A, CHST8, FECH, DAD1, MTHFD1, GBA2, HMOX1, AUH, AMD1, UGCG, RIMKLB, POLR2C, PI4K2B, PYCR2, A4GALT, GADL1, AGXT2, PNPLA3, MOCS1, MBOAT2, CSAD, GALC, MTMR14, LPCAT4, PIP5K1B, ST6GAL1, GCNT2, GPT, PAFAH1B2, ASPNAT, ACAT2, DPM1, GBA3, PCK1, PLD1, MSMO1, DEGS1, PLA2G7, ENOPH1, COX6B2, PNPO, CYP2J2, GPAT4, ALOX5, STT3B, CERS2, COX17, ST3GAL4, ENPP7, SPTLC3, NDUFA5, GALM, DLST, DGAT2, TKFC, CRYL1, ETNK1, MLYCD, PLA2G10, RRM2B, GLCE, NDUFB8, MTMR2, UPP1, NDUFS1, PLCB1, GALNT7, NDUFS5, ATP5MC2, FUT4, GLB1, OGDH, XYLT2, INPP5K, SPTLC1, TUSC3, TYMS, DGKB, SMPD4, MTMR7, CKM, AMPD2, HSD17B8, CHSY3, DHCR24, GCH1, ADO, LPIN1, GALNT2, NDUFA3

Column: 41467_2022_30875_MOESM14_ESM.xlsx-Supp_Data_12-Unnamed_7
Caption: biologically plausible genes were identified in 573 of the 737 genomic regions (Supplementary Data 10-**12**)  Supplementary Dataset 12
Genes (72): ABCA1, TIMP2, RAC1, GCK, NCF1, AP3B1, MRLN, PBX1, RBP1, CDKN1B, ERCC1, ING1, SURF1, SLC13A1, KCNJ11, JAK2, PXMP2, FEN1, SPRTN, UIMC1, DRD3, THRB, CHRNE, POLDIP2, MCAT, UPP1, PFKL, CAMKK2, ESR2, ABCG5, SPTLC2, GCKR, LPIN1, ALDH1A2, MGAM, ANGPTL4, VAMP8, PLD2, MOCS1, GYS2, ANK1, WFDC1, DICER1, ADIPOR1, EDNRB, ADCY1, PPME1, SPATA22, ALB, MSH2, IRS2, ERCC8, SOD2, FSHR, LIG1, RAD9A, GALC, NR1I2, PRLH, APOA1, PRKAA2, YWHAQ, GPER1, ACADL, CRYBA1, SCARB2, SELENON, SLC25A4, ATR, PDE10A, TP53BP1, ANGPTL8

Column: 41467_2022_30875_MOESM14_ESM.xlsx-Supp_Data_12-Unnamed_8
Caption: biologically plausible genes were identified in 573 of the 737 genomic regions (Supplementary Data 10-**12**)  Supplementary Dataset 12
Genes (82): RRM2B, SLC7A7, COG1, SLC46A1, ABHD12, CLDN16, B4GALT7, COG6, APOB, PNLIP, MOCS1, ABCA1, ALDOA, LPIN1, TWNK, LIAS, PC, OPA3, CLN5, PCK1, PEPD, OGDH, AP5Z1, FA2H, HADHA, GTPBP3, MLYCD, NDUFAF2, CLN8, NDUFAF6, GALC, TCN2, DDOST, PGAP3, TJP2, POGLUT1, RIPPLY2, MPC1, SIK1, ETFDH, CBLIF, CERS1, GLB1, ALG3, GCH1, GLRX5, ISCU, MRPS22, FOXRED1, LCAT, GPHN, CHSY1, TACO1, NEU1, GNE, STT3B, SPR, COG2, SPTLC1, TRMU, DPM1, PNPO, SLC25A4, FECH, LDLRAP1, DCXR, CD320, SCARB2, ACADS, HPD, SLC22A5, NAGA, COL4A1, AUH, PEX3, GYS1, PDSS1, LIPC, SUGCT, LYRM7, CETP, LDLR

Column: 41467_2022_30875_MOESM14_ESM.xlsx-Supp_Data_12-Unnamed_10
Caption: biologically plausible genes were identified in 573 of the 737 genomic regions (Supplementary Data 10-**12**)  Supplementary Dataset 12
Genes (103): ESR2, CYP2J2, PLPP3, ADIPOQ, LPCAT4, FA2H, SQLE, HADHA, MSMO1, SPTLC1, PLD4, ST8SIA1, PDK2, SPTLC2, MSR1, MBOAT2, ECHDC3, GALC, LPCAT1, ESCO1, PIK3C2A, SOAT1, NCF1, ACACB, GNPAT, PGS1, ATP5MC2, INPP5K, ADIPOR1, PIGF, PLCB1, ISYNA1, ITPK1, ALOX5, CETP, NPC1L1, SLC27A6, PRMT3, PIP5K1B, ABCA1, ABCC1, AGMO, STARD13, AGPAT3, ENPP7, PRKCG, HPGDS, PAQR9, LPAR2, ANGPTL3, DEGS1, UGT8, CERS4, UBR5, GBA2, SPTLC3, ESRRB, SHPK, ELOVL7, PAQR5, PRKCE, DGKB, ANG, PLCXD2, ACADL, PMEPA1, PLD1, SLC22A16, RXRG, LIAS, OSBPL7, SMPD4, AUH, RDH13, PIGS, FAR2, DPM1, PLPP4, APOL6, ST3GAL4, ATRAID, SLC10A4, PRKCQ, CNR1, ETNK1, OSBP, FUT4, SGPP1, LRP6, GLB1, PLA2G10, ALG3, ACBD3, PI4K2B, ATP8B1, NAAA, GPAT4, APOB, PDIA3, PDSS1, B3GNT4, ACSL1, NCOA2

Column: 41467_2022_30875_MOESM14_ESM.xlsx-Supp_Data_12-Unnamed_11
Caption: biologically plausible genes were identified in 573 of the 737 genomic regions (Supplementary Data 10-**12**)  Supplementary Dataset 12
Genes (83): ACACB, GBA2, ALOX5, LIPC, CEL, CERS4, CERS1, CYP1B1, CYP2W1, AGMO, ACSL6, SOAT1, AGPAT3, ACSF2, MBOAT7, SLC27A6, ST3GAL4, GAL3ST1, GNPAT, PLD1, MLYCD, NAAA, ENPP2, DAGLB, ENPP7, GALC, AGPAT1, LPIN1, CETP, PLPP3, MSMO1, LPCAT1, MBOAT2, GPAT4, INPP5K, CERK, ABHD2, MTMR2, SPNS2, GBA3, FASN, ST3GAL5, ABCA1, ST8SIA1, ACADS, LPCAT3, ACADL, ABCC1, ACAT2, PLCB1, ABHD16A, SGPP1, LPCAT4, SCD, GPD1L, FA2H, AIG1, PIK3C2A, DEGS1, PIP4K2B, ACSF3, ELOVL2, PLA2G10, HPGDS, FAR2, SQLE, UGT8, HSD17B8, ZDHHC2, CERS2, SPTLC3, ACSL1, ELOVL7, SLC27A1, NPC2, HADHA, ETNK1, CYP2J2, SOAT2, DGKB, INPP4A, PLPP4, NEU3
